Paper: PMC9474465
Gene lists read by software from the paper's tables and supplementary files (Rummagene). Names were converted to human gene symbols, whatever the organism studied; row order is not kept.

Column: 223_2022_Article_988.nxml--Gene
Caption: quality, with a median coverage depth of 42.0 (insert size median: 479.0, covered over **1**)  Exonic variants in genes responsible for osteopetrosis or high bone massSIFTCA2CLCN7CTSKFERMT3IKBKGLRP5LRP6OSTM1PLEKHM1SLC4A2SNX10SOSTTCIRG1TMEM53TNFRSF11ATNFSF11
Genes (16): CA2, CLCN7, CTSK, FERMT3, IKBKG, LRP5, LRP6, OSTM1, PLEKHM1, SLC4A2, SNX10, SOST, TCIRG1, TMEM53, TNFRSF11A, TNFSF11
